Paper: PMC12042965
Gene lists read by software from the paper's tables and supplementary files (Rummagene). Names were converted to human gene symbols, whatever the organism studied; row order is not kept.

Column: jir-18-5673.nxml-Table_5-Name
Genes (10): MMP9, IL1B, JUN, HIF1A, PTGS2, BCL2, IL6, CASP3, TNF, AKT1

Column: jir-18-5673.nxml-Table_5-Name_1
Genes (10): SRC, BCL2, PTEN, CXCL8, ESR1, MYC, TP53, STAT1, IFNG, EGFR

Column: jir-18-5673.nxml-Table_6-Target
Genes (5): CHUK, AKT1, MAPK1, RELA, IKBKB
